Paper: PMC11639091 (part 1 of 2)
Gene lists read by software from the paper's tables and supplementary files (Rummagene). Names were converted to human gene symbols, whatever the organism studied; row order is not kept.

Column: mmc3.xlsx-Novel_genes-GENENAME
Genes (468): ABCC6 ABCC9 ABCG2 ABHD16B ABHD17B ACOT11 ACRBP ACSM1 ACTL10 ADARB1 ADCK1 AGAP5 AGER AHNAK2 AIRE AK7 AMH AMOT AMPD1 ANK1 ANKLE1 ANKRD20A1 ANKRD34A APC2 APLNR APOE ARL9 ARMC12 ARMC2 ARMH1 ARPC4-TTLL3 ASAH2 ASB2 ASCC3 ASPHD1 ATP8B1 AURKC B3GALT4 B3GNT8 BAAT BAG6 BARD1 BCL11A BCL2 BFAR BHLHA15 BTBD9 BTK C11orf86 C16orf95 C19orf73 C20orf204 C2orf66 C7 C8orf44-SGK3 C9 C9orf40 C9orf43 CACNA2D3 CANX CARD19 CARMIL2 CASS4 CBFA2T3 CCDC141 CCDC142 CCDC30 CCDC77 CCDC78 CCK CCL3L3 CCL7 CCZ1B CD28 CDC25C CDIN1 CDKL2 CFAP126 CFAP20DC CFAP54 CHORDC1 CHST5 CHST8 CHURC1-FNTB CLDN2 CLEC18A CLTRN CNR1 CNR2 COG5 COMMD3-BMI1 CORO7 COX7B CPLX4 CRACR2A CRACR2B CTDNEP1 CTXND1 CWC25 CYP2B6 CYP46A1 CYP7A1 DCST2 DDI2 DDX39B DDX5 DENND11 DENND2A DERL3 DMD DMWD DNAH10 DNAI4 DOK3 DOK7 DRC10 DUOXA1 ECT2L EEIG1 EFNA2 EGFL8 EGR4 ELAPOR1 ELAVL3 ENTREP3 EPB41L4B EPC2 EPN1 ERAP2 ETV2 FAM170B FAM177B FAM187A FAM194C FAM24B FAM78A FBRS FBXL13 FBXL8 FBXW10B FERMT3 FGFBP3 FITM1 FKBP2 FKBPL FOXD4L1 FRG1 FUT3 GABRR2 GALNT3 GARIN5B GATA3 GATB GDF9 GDPD3 GET1-SH3BGR GHDC GJD4 GNRH1 GOLGA6B GOLGA8M GON7 GPD1L GPHRA GPRC5D GPX1 GRID2IP GTPBP3 HCN2 HDAC10 HDC HDDC2 HIBCH HLA-DPB1 HMX1 HPX HSD17B6 HSDL2 HSF5 HSP90AA1 HSPA4 HSPB2 IDI2 IFI27 IGFALS IGSF10 IKZF2 IL23A IL7 IL7R INA INHBE IRX1 ITGB7 JAG2 JAKMIP3 JMJD7-PLA2G4B KANK1 KCNA6 KCNG3 KCNJ12 KCNJ8 KCNK9 KCTD3 KDM2B KIAA0319 KIF17 KIF26B KLKB1 KSR2 LAT LBHD1 LCN10 LGMN LHX4 LIN52 LIPT2 LORICRIN LPAR1 LRGUK LRRC18 LRRC75B LSM2 LTB LTC4S LY6G5C LYNX1-SLURP2 MACIR MAN1A2 MASP2 MBLAC2 MCRIP2 MEOX1 MEP1B MGAM MGAM2 MLPH MPO MRGPRE MRPL14 MTHFS MTUS2 MYCL MYDGF MYEOV NAALAD2 NABP1 NADK2 NANOS3 NCAM2 NCAPH NCKIPSD NCR3 NDUFC2 NDUFC2-KCTD14 NEIL1 NEK8 NEU1 NFKBID NIPSNAP2 NKX3-1 NKX6-1 NPHS1 NPIPA3 NPIPA7 NPPC NPRL2 NR6A1 NSUN7 NT5M NUDT4B NUP188 NUPR2 NUTM2E OASL ONECUT2 OOEP OSCAR OXCT2 PAM16 PAQR6 PARD6B PAX6 PBLD PDIA3 PEX3 PHEX PHF21B PHF24 PI3 PIGY PIH1D2 PKD1L1 PLCL1 PLEC PLEKHD1 POLD3 POLH PPP1R10 PPP1R11 PPP1R3F PROK2 PROKR1 PRR19 PRR33 PRRG2 PSD2 PSMB2 PSPN PXDNL QTGAL RAB30 RAB33A RAB3GAP2 RAMP2 REELD1 REEP4 REEP6 RFC1 RHCE RHOV RIC1 RIMS3 RND2 RNF112 RPA4 RPP25 RPS6KL1 RTKN2 RUBCN SACK1C SACK1D SALL3 SAMD15 SAMSN1 SBK3 SCGB2B2 SCN11A SCN3B SELL SEMA6B SH2D4A SH3TC2 SHANK1 SHANK3 SHLD3 SLC16A8 SLC19A1 SLC29A2 SLC38A1 SLC5A5 SLC68A1 SLC8A2 SLX1B SMAD1 SMKR1 SNTB2 SNURF SON SOWAHD SOX30 SPACDR SPCS2 SPCS3 SPDYE16 SPDYE18 SPDYE21 SPI1 SPIN1 SPIN2B SPINK1 SPTBN2 SRBD1 SRRM5 ST14 ST8SIA5 STEAP1B STOX1 STT3A STX5 SUOX SYNE1 SYT16 SYVN1 TAF9 TAFA2 TBC1D10B TBC1D26 TBC1D31 TBR1 TBX21 TCAP TCEAL9 TECTA TEKT3 THNSL1 TINCR TIPE1 TLR5 TLR9 TMC8 TMEM144 TMEM158 TMEM225B TMEM236 TMEM265 TNF TOX TP53AIP1 TRAM1 TRIM26 TRIM6 TRIM61 TRIM72 TSPAN10 TTLL4 TUBB UBD UBQLNL UGT8 USP1 USP11 UTP14C VIL1 VWA3A WAS WDFY1 WDR31 WDR76 WFS1 WIZ WNT9B XIAP ZACN ZBTB22 ZBTB37 ZBTB5 ZCCHC12 ZDHHC11B ZFHX4 ZFP2 ZFP92 ZHX1-C8orf76 ZHX3 ZNF169 ZNF18 ZNF217 ZNF221 ZNF233 ZNF256 ZNF264 ZNF345 ZNF408 ZNF444 ZNF467 ZNF518A ZNF530 ZNF547 ZNF559-ZNF177 ZNF608 ZNF674 ZNF678 ZNF727 ZNF732 ZNF747 ZNF787 ZSCAN22 ZSCAN5A

Column: mmc3.xlsx-Novel_protein_coding_genes-GENEID
Genes (470): ABCC6 ABCC9 ABCG2 ABHD16B ABHD17B ACOT11 ACRBP ACSM1 ACTL10 ADARB1 ADCK1 AGAP5 AGER AHNAK2 AIRE AK7 AMH AMOT AMPD1 ANK1 ANKLE1 ANKRD20A1 ANKRD34A APC2 APLNR APOE ARL9 ARMC12 ARMC2 ARMH1 ARPC4-TTLL3 ASAH2 ASB2 ASCC3 ASPHD1 ATP8B1 AURKC B3GALT4 B3GNT8 BAAT BAG6 BARD1 BCL11A BCL2 BFAR BHLHA15 BTBD9 BTK C11orf86 C16orf95 C19orf73 C20orf204 C2orf66 C7 C8orf44-SGK3 C9 C9orf40 C9orf43 CACNA2D3 CANX CARD19 CARMIL2 CASS4 CBFA2T3 CCDC141 CCDC142 CCDC30 CCDC77 CCDC78 CCK CCL3L3 CCL7 CCZ1B CD28 CDC25C CDIN1 CDKL2 CFAP126 CFAP20DC CFAP54 CHORDC1 CHST5 CHST8 CHURC1-FNTB CLDN2 CLEC18A CLTRN CNR1 CNR2 COG5 COMMD3-BMI1 CORO7 COX7B CPLX4 CRACR2A CRACR2B CTDNEP1 CTXND1 CWC25 CYP46A1 CYP7A1 DCST2 DDI2 DDX39B DDX5 DENND11 DENND2A DERL3 DMD DMWD DNAH10 DNAI4 DOK3 DOK7 DRC10 DUOXA1 ECT2L EEIG1 EFNA2 EGFL8 EGR4 ELAPOR1 ELAVL3 ENTREP3 EPB41L4B EPC2 EPN1 ERAP2 ETV2 FAM170B FAM177B FAM187A FAM194C FAM24B FAM78A FBRS FBXL13 FBXL8 FBXW10B FERMT3 FGFBP3 FITM1 FKBP2 FKBPL FOXD4L1 FRG1 FUT3 GABRR2 GALNT3 GARIN5B GATA3 GATB GDF9 GDPD3 GET1-SH3BGR GHDC GJD4 GNRH1 GOLGA6B GOLGA8M GON7 GPD1L GPHRA GPRC5D GPX1 GRID2IP GTPBP3 HCN2 HDAC10 HDC HDDC2 HIBCH HLA-DPB1 HMX1 HPX HSD17B6 HSDL2 HSF5 HSP90AA1 HSPA4 HSPB2 IDI2 IFI27 IGFALS IGSF10 IKZF2 IL23A IL7 IL7R INA INHBE IRX1 ITGB7 JAG2 JAKMIP3 JMJD7-PLA2G4B KANK1 KCNA6 KCNG3 KCNJ12 KCNJ8 KCNK9 KCTD3 KDM2B KIAA0319 KIF17 KIF26B KLKB1 KSR2 LAT LBHD1 LCN10 LGMN LHX4 LIN52 LIPT2 LOC102724200 LOC122455342 LOC728743 LORICRIN LPAR1 LRGUK LRRC18 LRRC75B LSM2 LTB LTC4S LY6G5C LYNX1-SLURP2 MACIR MAN1A2 MASP2 MBLAC2 MCRIP2 MEOX1 MEP1B MGAM MGAM2 MLPH MPO MRGPRE MRPL14 MTHFS MTUS2 MYCL MYDGF MYEOV NAALAD2 NADK2 NANOS3 NCAM2 NCAPH NCKIPSD NCR3 NDUFC2 NDUFC2-KCTD14 NEIL1 NEK8 NEU1 NFKBID NIPSNAP2 NKX3-1 NKX6-1 NPHS1 NPIPA3 NPIPA7 NPPC NPRL2 NR6A1 NSUN7 NT5M NUDT4B NUP188 NUPR2 NUTM2E OASL ONECUT2 OOEP OSCAR OXCT2 PAM16 PAQR6 PARD6B PAX6 PBLD PDIA3 PEX3 PHEX PHF21B PHF24 PI3 PIGY PIH1D2 PKD1L1 PLCL1 PLEC PLEKHD1 POLD3 POLH PPP1R10 PPP1R11 PPP1R3F PROK2 PROKR1 PRR19 PRR33 PRRG2 PSD2 PSMB2 PSPN PXDNL QTGAL RAB30 RAB33A RAB3GAP2 RAMP2 REELD1 REEP4 REEP6 RFC1 RHCE RHOV RIC1 RIMS3 RND2 RNF112 RPA4 RPP25 RPS6KL1 RTKN2 RUBCN SACK1C SACK1D SALL3 SAMD15 SAMSN1 SBK3 SCGB2B2 SCN11A SCN3B SELL SEMA6B SH2D4A SH3TC2 SHANK1 SHANK3 SHLD3 SLC16A8 SLC19A1 SLC29A2 SLC38A1 SLC5A5 SLC68A1 SLC8A2 SLX1B SMAD1 SMKR1 SNTB2 SNURF SON SOWAHD SOX30 SPACDR SPCS2 SPCS3 SPDYE16 SPDYE18 SPDYE21 SPI1 SPIN1 SPIN2B SPINK1 SPTBN2 SRBD1 SRRM5 ST14 ST8SIA5 STEAP1B STOX1 STT3A STX5 SUOX SYNE1 SYT16 SYVN1 TAF9 TAFA2 TBC1D10B TBC1D26 TBC1D31 TBR1 TBX21 TCAP TCEAL9 TECTA TEKT3 THNSL1 TINCR TIPE1 TLR5 TLR9 TMC8 TMEM144 TMEM158 TMEM217B TMEM225B TMEM236 TMEM265 TNF TOX TP53AIP1 TRAM1 TRIM26 TRIM6 TRIM61 TRIM72 TSPAN10 TTLL4 TUBB UBD UBQLNL UGT8 USP1 USP11 UTP14C VIL1 VWA3A WAS WDFY1 WDR31 WDR76 WFS1 WIZ WNT9B XIAP ZACN ZBTB22 ZBTB37 ZBTB5 ZCCHC12 ZDHHC11B ZFHX4 ZFP2 ZFP92 ZHX1-C8orf76 ZHX3 ZNF169 ZNF18 ZNF217 ZNF221 ZNF233 ZNF256 ZNF264 ZNF345 ZNF408 ZNF444 ZNF467 ZNF518A ZNF530 ZNF547 ZNF559-ZNF177 ZNF608 ZNF674 ZNF678 ZNF727 ZNF732 ZNF747 ZNF787 ZSCAN22 ZSCAN5A

Column: mmc3.xlsx-Novel_protein_coding_genes-GENENAME
Genes (466): ABCC6 ABCC9 ABCG2 ABHD16B ABHD17B ACOT11 ACRBP ACSM1 ACTL10 ADARB1 ADCK1 AGAP5 AGER AHNAK2 AIRE AK7 AMH AMOT AMPD1 ANK1 ANKLE1 ANKRD20A1 ANKRD34A APC2 APLNR APOE ARL9 ARMC12 ARMC2 ARMH1 ARPC4-TTLL3 ASAH2 ASB2 ASCC3 ASPHD1 ATP8B1 AURKC B3GALT4 B3GNT8 BAAT BAG6 BARD1 BCL11A BCL2 BFAR BHLHA15 BTBD9 BTK C11orf86 C16orf95 C19orf73 C20orf204 C2orf66 C7 C8orf44-SGK3 C9 C9orf40 C9orf43 CACNA2D3 CANX CARD19 CARMIL2 CASS4 CBFA2T3 CCDC141 CCDC142 CCDC30 CCDC77 CCDC78 CCK CCL3L3 CCL7 CCZ1B CD28 CDC25C CDIN1 CDKL2 CFAP126 CFAP20DC CFAP54 CHORDC1 CHST5 CHST8 CHURC1-FNTB CLDN2 CLEC18A CLTRN CNR1 CNR2 COG5 COMMD3-BMI1 CORO7 COX7B CPLX4 CRACR2A CRACR2B CTDNEP1 CTXND1 CWC25 CYP46A1 CYP7A1 DCST2 DDI2 DDX39B DDX5 DENND11 DENND2A DERL3 DMD DMWD DNAH10 DNAI4 DOK3 DOK7 DRC10 DUOXA1 ECT2L EEIG1 EFNA2 EGFL8 EGR4 ELAPOR1 ELAVL3 ENTREP3 EPB41L4B EPC2 EPN1 ERAP2 ETV2 FAM170B FAM177B FAM187A FAM194C FAM24B FAM78A FBRS FBXL13 FBXL8 FBXW10B FERMT3 FGFBP3 FITM1 FKBP2 FKBPL FOXD4L1 FRG1 FUT3 GABRR2 GALNT3 GARIN5B GATA3 GATB GDF9 GDPD3 GET1-SH3BGR GHDC GJD4 GNRH1 GOLGA6B GOLGA8M GON7 GPD1L GPHRA GPRC5D GPX1 GRID2IP GTPBP3 HCN2 HDAC10 HDC HDDC2 HIBCH HLA-DPB1 HMX1 HPX HSD17B6 HSDL2 HSF5 HSP90AA1 HSPA4 HSPB2 IDI2 IFI27 IGFALS IGSF10 IKZF2 IL23A IL7 IL7R INA INHBE IRX1 ITGB7 JAG2 JAKMIP3 JMJD7-PLA2G4B KANK1 KCNA6 KCNG3 KCNJ12 KCNJ8 KCNK9 KCTD3 KDM2B KIAA0319 KIF17 KIF26B KLKB1 KSR2 LAT LBHD1 LCN10 LGMN LHX4 LIN52 LIPT2 LORICRIN LPAR1 LRGUK LRRC18 LRRC75B LSM2 LTB LTC4S LY6G5C LYNX1-SLURP2 MACIR MAN1A2 MASP2 MBLAC2 MCRIP2 MEOX1 MEP1B MGAM MGAM2 MLPH MPO MRGPRE MRPL14 MTHFS MTUS2 MYCL MYDGF MYEOV NAALAD2 NADK2 NANOS3 NCAM2 NCAPH NCKIPSD NCR3 NDUFC2 NDUFC2-KCTD14 NEIL1 NEK8 NEU1 NFKBID NIPSNAP2 NKX3-1 NKX6-1 NPHS1 NPIPA3 NPIPA7 NPPC NPRL2 NR6A1 NSUN7 NT5M NUDT4B NUP188 NUPR2 NUTM2E OASL ONECUT2 OOEP OSCAR OXCT2 PAM16 PAQR6 PARD6B PAX6 PBLD PDIA3 PEX3 PHEX PHF21B PHF24 PI3 PIGY PIH1D2 PKD1L1 PLCL1 PLEC PLEKHD1 POLD3 POLH PPP1R10 PPP1R11 PPP1R3F PROK2 PROKR1 PRR19 PRR33 PRRG2 PSD2 PSMB2 PSPN PXDNL QTGAL RAB30 RAB33A RAB3GAP2 RAMP2 REELD1 REEP4 REEP6 RFC1 RHCE RHOV RIC1 RIMS3 RND2 RNF112 RPA4 RPP25 RPS6KL1 RTKN2 RUBCN SACK1C SACK1D SALL3 SAMD15 SAMSN1 SBK3 SCGB2B2 SCN11A SCN3B SELL SEMA6B SH2D4A SH3TC2 SHANK1 SHANK3 SHLD3 SLC16A8 SLC19A1 SLC29A2 SLC38A1 SLC5A5 SLC68A1 SLC8A2 SLX1B SMAD1 SMKR1 SNTB2 SNURF SON SOWAHD SOX30 SPACDR SPCS2 SPCS3 SPDYE16 SPDYE18 SPDYE21 SPI1 SPIN1 SPIN2B SPINK1 SPTBN2 SRBD1 SRRM5 ST14 ST8SIA5 STEAP1B STOX1 STT3A STX5 SUOX SYNE1 SYT16 SYVN1 TAF9 TAFA2 TBC1D10B TBC1D26 TBC1D31 TBR1 TBX21 TCAP TCEAL9 TECTA TEKT3 THNSL1 TINCR TIPE1 TLR5 TLR9 TMC8 TMEM144 TMEM158 TMEM225B TMEM236 TMEM265 TNF TOX TP53AIP1 TRAM1 TRIM26 TRIM6 TRIM61 TRIM72 TSPAN10 TTLL4 TUBB UBD UBQLNL UGT8 USP1 USP11 UTP14C VIL1 VWA3A WAS WDFY1 WDR31 WDR76 WFS1 WIZ WNT9B XIAP ZACN ZBTB22 ZBTB37 ZBTB5 ZCCHC12 ZDHHC11B ZFHX4 ZFP2 ZFP92 ZHX1-C8orf76 ZHX3 ZNF169 ZNF18 ZNF217 ZNF221 ZNF233 ZNF256 ZNF264 ZNF345 ZNF408 ZNF444 ZNF467 ZNF518A ZNF530 ZNF547 ZNF559-ZNF177 ZNF608 ZNF674 ZNF678 ZNF727 ZNF732 ZNF747 ZNF787 ZSCAN22 ZSCAN5A

Column: mmc8.xlsx-Module_gene_drivers-Module_genes_with_FDR_adjusted_P_0_05
Genes (45): ABI2 ADGRL2 ANTXR1 AP3S1 APOD ASPN CCDC146 CDC50B CDH13 CFH COL27A1 COL2A1 CSDE1 DTNA ECM2 FBXO30 GDF5 GFPT1 GPRC5B HBP1 ILRUN KCNMA1 KDELR2 KLHL11 LTBP1 MAST2 MNT NBEAL1 NCOA3 NFAT5 NR6A1 OGN OMD PAM PIK3R3 RBM39 REV1 SMAD3 SNED1 SOX7 SRP19 SYNGAP1 SYNPO TBX4 TEAD1

Column: mmc8.xlsx-KneeOA_gene_level_module-GENENAME; mmc8.xlsx-AllOA_gene_level_module-GENENAME
Genes (1334): AAK1 ABCA2 ABCC8 ABHD14A ABI2 ACBD3 ACO2 ACTC1 ACVR2B ADAM17 ADAMTS1 ADAMTS14 ADAMTS2 ADAMTSL2 ADAMTSL4 ADGRG6 ADGRL2 ADM ADNP ADNP2 ADRA2A AEBP1 AEBP2 AFF4 AFTPH AGA AGO1 AGO2 AGO3 AGT AHCTF1 AHDC1 AIDA AKIRIN2 AKT2 ALDH8A1 ALDOC ALG14 ALG2 ALMS1 ALPK3 AMBRA1 AMFR ANGPTL2 ANGPTL5 ANKHD1 ANKLE2 ANKRD17 ANTXR1 AP1S3 AP3S1 APLP2 APOD APOM ARCN1 ARF4 ARHGAP26 ARHGAP32 ARHGAP5 ARHGEF10L ARHGEF26 ARHGEF3 ARHGEF5 ARID1A ARID3B ARID4B ARID5B ARIH1 ARK2N ARL13B ARL17A ARL5B ARPP19 ASAH1 ASH1L ASPN ASTL ATAD2 ATF7 ATF7IP ATG14 ATN1 ATP13A3 ATP1A1 ATP2A2 ATP2C1 ATP6V0E2 ATP8A1 ATRN ATXN1 ATXN2 ATXN2L AZIN1 B4GALT5 B4GALT6 BAZ1B BAZ2A BCAM BCL2L11 BCL9 BCR BEGAIN BHLHA15 BMPER BOK BRAF BRD1 BRD10 BRD4 BRPF3 BSDC1 BTBD3 C11orf58 C1QL4 C1QTNF2 C1QTNF3 C1QTNF7 C1QTNF8 C2 C2CD2L C2CD3 CA9 CACNA1C CACNB1 CACNB2 CACNB4 CALCA CALR CALU CAMK2D CAMK2N1 CANX CAPN7 CASTOR2 CASZ1 CBFA2T2 CBL CCDC117 CCDC146 CCDC149 CCDC3 CCDC77 CCDC82 CCDC85A CCDC85C CCN1 CCN2 CCN6 CCND2 CCNK CCNT1 CCNT2 CCSAP CCSER2 CCT6A CD109 CD164 CD2AP CD320 CD4 CD81 CD8B CDC42BPA CDC42EP3 CDC42EP4 CDC50B CDC6 CDH13 CDK13 CDK14 CDKN2AIP CDR2 CELF1 CEP170 CEP170B CEP350 CEP57 CERT1 CFAP69 CFH CFI CGGBP1 CGREF1 CHD1 CHD2 CHEK1 CHID1 CHRD CHRDL2 CHST1 CIC CILP CILP2 CISD2 CLDN4 CLDND1 CLEC11A CLEC3A CLEC3B CLINT1 CLIP2 CLK1 CLK4 CLPTM1L CLXN CNKSR3 CNN3 CNNM4 CNOT1 CNOT4 CNST CNTFR COG3 COL11A1 COL13A1 COL15A1 COL16A1 COL1A2 COL21A1 COL27A1 COL2A1 COL3A1 COL5A1 COL5A2 COL8A2 COL9A1 COMP COPB1 COPZ2 COQ10B CORO6 COXFA4L2 CPE CPEB2 CPNE8 CPQ CPSF7 CRACD CRAMP1 CREB3L4 CREBBP CREBRF CREBZF CRIP1 CRISPLD1 CRK CRKL CSDE1 CSNK1A1 CSNK1E CSNK1G1 CST6 CTBP2 CTBS CTCF CTDSP2 CTDSPL2 CTHRC1 CTNNA1 CTSB CTSF CTSK CUL1 CUL3 CXCL14 CYB561 CYB5D2 CYGB CYP4X1 CYS1 CYTH1 DACT1 DACT3 DAD1 DBF4 DBNDD1 DCAF5 DCC DCN DCP1A DCUN1D2 DDIT4L DDX52 DENND5B DENND6B DERL1 DERL2 DERL3 DGKI DHDDS DHX15 DHX40 DIRAS3 DKK1 DLGAP4 DLL1 DLX5 DLX6 DMTF1 DNAJB11 DNAJB9 DNAJC18 DNAJC24 DNAJC3 DOK5 DOLPP1 DPAGT1 DPP7 DR1 DSE DSP DST DTNA DUSP16 DUSP2 DUSP7 DYNC1H1 DYNC1I2 DYRK1A E4F1 ECM1 ECM2 ECPAS ECRG4 EDEM1 EDIL3 EEIG1 EEPD1 EFEMP1 EFEMP2 EFNA5 EGLN3 EIF2AK3 EIF3A ELAPOR2 ELF2 ELL2 ELN ELOVL5 EMC10 EMID1 EML4 EML6 EMP1 ENOX1 ENPP1 ENPP2 EP300 EPB41 EPB41L5 EPC1 EPHB4 EPM2A EPS8 ERO1B ERRFI1 ETFDH ETNK2 ETS2 ETV3 EVL EXOC6B EXOSC1 EXPH5 FABP5 FAIM2 FAM131A FAM135A FAM168B FAM180A FAM180B FAM193A FAM229A FAM3C FAM43A FAM43B FAM53C FAM78B FAP FBLN1 FBLN2 FBLN5 FBXL6 FBXO11 FBXO30 FBXO31 FBXO7 FBXW11 FGFR1 FGFR2 FGFR4 FHIP1A FICD FKBP10 FKBP11 FKBP2 FKBP7 FKBP9 FLT1 FMOD FNBP1 FNBP1L FNIP1 FOSB FOSL2 FOXC1 FOXJ2 FOXJ3 FOXK1 FRZB FXR1 FXYD6 FYTTD1 FZD1 FZD5 FZD7 G3BP2 GAA GAB1 GAB2 GABBR1 GALNT16 GAREM1 GARRE1 GAS6 GATAD2B GBF1 GCK GDF5 GFPT1 GFRA2 GJC1 GLB1 GLCCI1 GLG1 GLT8D2 GLUL GMDS GMPPA GMPPB GMPR GNPTG GOLGB1 GOLPH3L GOLT1B GON7 GOT1 GPATCH8 GPBP1 GPBP1L1 GPC5 GPRC5B GRB10 GRK5 GSE1 GUCY1A1 GUSB GXYLT2 HACL1 HAS2 HBP1 HDAC7 HDAC9 HECA HECTD1 HELB HERPUD1 HEXB HFE HHAT HHIPL1 HHIPL2 HID1 HIP1R HIPK1 HIVEP1 HIVEP2 HIVEP3 HM13 HMBOX1 HMGCLL1 HNRNPLL HOXA3 HOXD3 HOXD4 HS3ST3A1 HSCB HSP90B1 HSPA12A HSPA13 HSPA2 HSPA5 HSPB7 HSPE1 HVCN1 HYOU1 HYPK ID3 ID4 IDUA IER2 IER5L IFI6 IFRD1 IFT122 IFT25 IGF2BP2 IKZF2 IKZF5 IL17D IL6ST ILRUN INO80D INSC INTU IQCJ-SCHIP1 IRF2BP2 IRF8 IRS2 ISG20 ISLR IST1 ITFG1 ITGA11 ITIH5 ITM2B ITPR2 ITPRIP ITSN1 IVNS1ABP JADE1 JMJD8 JMY JPH1 JUNB KALRN KANSL1 KANSL1L KAT6A KAT6B KAT7 KBTBD2 KCNMA1 KCNT2 KDELR2 KDM2A KDM3A KDM3B KDM5B KIAA0232 KIAA0513 KIAA1671 KIAA1958 KIF26A KIF3C KITLG KLC1 KLF11 KLF4 KLF5 KLHL11 KLHL24 KLHL28 KLRD1 KMT2A KMT2B KMT2C KMT2D KPNB1 KSR1 LAMB2 LAMC1 LAMP1 LARP1B LATS1 LATS2 LAYN LCOR LCORL LGI4 LGR6 LIMA1 LIMCH1 LIMS2 LMAN1 LMAN2 LMCD1 LNP1 LNX2 LONP1 LONRF1 LONRF2 LOXL2 LOXL3 LRATD2 LRFN5 LRP6 LRPAP1 LRRN4CL LSM11 LSM14A LTBP1 LTBP2 LTBP3 LTBP4 LUC7L2 LURAP1 LUZP1 LYSMD3 LYST LYVE1 LZTFL1 MAB21L1 MACF1 MAF MALT1 MAMDC2 MAML1 MAN1A2 MAN2A1 MAN2B2 MANF MAP3K1 MAPK12 MARCHF6 MARK2 MAST2 MASTL MATCAP2 MATN3 MATN4 MATR3 MBNL2 MCAM MCFD2 MCL1 MCUR1 MDM4 MED12L MED13 MED13L MEIS2 MELTF MERTK METAP1 MFAP4 MFGE8 MFHAS1 MGAT4A MGP MIA3 MIB1 MIS12 MKNK2 MKRN1 MLEC MLH1 MLLT10 MMP23B MMP24 MNT MORC3 MOV10 MPPED1 MPPED2 MRC2 MRPL44 MSL2 MTDH MTMR3 MTSS2 MTUS1 MXI1 MXRA7 MXRA8 MYC MYCBP2 MYDGF MYL9 MYO9B MYOT NAA16 NAAA NAALADL2 NAGLU NASP NBEAL1 NBPF1 NCAM1 NCKAP1 NCMAP NCOA1 NCOA3 NCOA6 NDE1 NDNF NDRG2 NET1 NF1 NFAM1 NFASC NFAT5 NFATC1 NFATC2 NFE2L2 NFIA NFIB NFIC NFYA NHEJ1 NID1 NID2 NIPBL NLGN2 NMT2 NOG NOTCH1 NPAS2 NPC1 NPHP4 NR3C2 NR6A1 NRGN NSD2 NSD3 NSUN4 NT5C2 NTRK3 NUAK1 NUCB1 NUCB2 NUDT4 NUFIP2 NUMA1 NUMB NUP50 NUP58 NUP98 NXPH3 OAT OBSCN ODF2L OGA OGN OLA1 OLFM1 OLFML2B OMD OS9 OSBP OSTC OTUD3 OTUD7B OVGP1 P2RY11 P3H3 P4HA1 P4HA2 P4HA3 P4HB P4HTM PAK2 PALS1 PAM PAN3 PAPSS2 PAQR3 PBXIP1 PCDHB10 PCDHB14 PCDHB4 PCDHB6 PCGF5 PCK2 PCM1 PCMT1 PCNP PCNX1 PCOLCE PCOLCE2 PDCL PDE3B PDE8A PDGFC PDGFRB PDIA3 PDIA4 PDIA6 PDK4 PDP1 PDXDC1 PEAK1 PERP PEX5 PFKFB3 PGM2L1 PGM3 PHF12 PHF13 PHF21A PHF21B PHF3 PHIP PHLDA1 PHLPP1 PHLPP2 PIERCE1 PIEZO2 PIGK PIGT PIK3R3 PINLYP PIP5K1A PITPNC1 PITX3 PKP4 PLAGL1 PLBD1 PLBD2 PLCE1 PLD3 PLEKHA8 PLEKHB1 PLEKHG4 PLEKHH2 PLK2 PLOD1 PLPP5 PLTP PLXNA4 PNN PNPLA8 PNRC1 POC1B PODNL1 PODXL2 POFUT4 POGLUT3 POGZ POLG POSTN POU2F1 POU4F3 PPIB PPIL4 PPM1A PPM1B PPM1D PPM1J PPM1K PPM1L PPP1R12B PPP1R12C PPP1R3C PPP2R2A PPP3CB PPP3R1 PPP4R3A PPT2 PRAG1 PRCP PRDM10 PREB PRELP PRICKLE2 PRKACA PRKAR1A PRKD1 PRKD3 PROS1 PROX1 PRPF3 PRPF38B PRPF39 PRR29 PRRC2C PSAP PSAT1 PTBP3 PTGFRN PTGIS PTN PTPRD PUM1 PUM2 PURB PXYLP1 PYGL QKI QSOX1 RAB11FIP5 RAB20 RAB21 RAB2B RAB33B RAB3GAP1 RAB8B RABGAP1 RABGAP1L RACGAP1 RAD21 RAET1G RAF1 RAI1 RALGDS RALGPS2 RAP1B RAPGEF3 RARRES1 RARRES2 RASA2 RASD1 RAVER2 RBBP4 RBBP5 RBM14 RBM15 RBM27 RBM33 RBM39 RBM7 RBPMS RBPMS2 RC3H1 RCAN2 RCL1 RCN2 RCOR1 RCOR3 RDH14 REST REV1 RFLNA RFX3 RFX7 RGL1 RGPD5 RGS11 RHBDL3 RHCE RHOB RHOBTB3 RHOJ RHOU RICTOR RIMKLB RLF RMND5A RNF103 RNF111 RNF146 RNF150 RNF168 RNF169 RNF217 RNF24 ROCK1 ROCK2 ROR2 RPN1 RPS6KA1 RSBN1 RSBN1L RSF1 RSRC2 RUFY3 RUNX1T1 RYK S100A4 S100A9 SACS SAFB SAMD4B SAP130 SASH1 SAV1 SBNO1 SCAF4 SCAF8 SCAPER SCARA3 SCARF2 SCHIP1 SCN3B SCPEP1 SCUBE1 SDC1 SDCBP SDF2L1 SEC11C SEC13 SEC24A SEC24B SEC24D SEC31A SEC61A1 SEC61B SEC61G SEC62 SEC63 SEL1L SELENBP1 SELENOK SELENOS SELL SERINC1 SERP1 SERPINA5 SESN1 SESTD1 SETBP1 SETD1B SETD2 SETD5 SF3A1 SF3B1 SF3B5 SFMBT1 SGCD SGK3 SGSM3 SH3RF2 SHC1 SHISA2 SHISA3 SHOC2 SIAE SIAH1 SIK2 SIM2 SIN3A SIRAL2 SIX2 SIX4 SLC20A1 SLC22A5 SLC25A36 SLC25A42 SLC2A1 SLC2A3 SLC2A5 SLC33A1 SLC35B1 SLC38A2 SLC38A3 SLC39A7 SLC40A1 SLC45A1 SLC50A1 SLC66A3 SLC6A9 SLC9B2 SLCO5A1 SMAD3 SMARCC1 SMC4 SMCR8 SMG1 SMG7 SMN1 SMOC1 SMOC2 SMURF1 SNAI1 SNAPC5 SNED1 SNTB2 SNX21 SNX22 SNX27 SOBP SOCS2 SON SORL1 SOS1 SOX4 SOX6 SOX7 SOX9 SP1 SP4 SPAG9 SPARC SPCS2 SPEN SPIN1 SPOCK3 SPOPL SPPL2B SPSB1 SPTBN1 SPTBN4 SPTLC2 SRCAP SRCIN1 SRGAP2B SRP19 SRP68 SRPK2 SRPRA SRPRB SRRM1 SRSF11 SRSF4 SSC5D SSR2 SSR3 ST6GAL1 ST7L STAB1 STEAP4 STK17A STK3 STK32A STK32B STK35 STOX2 STRN STRN3 STT3A STT3B STX1A SUMF1 SUMO4 SUN2 SURF4 SUSD2 SWAP70 SYBU SYDE2 SYNE1 SYNE2 SYNE3 SYNGAP1 SYNPO SYT13 SYT16 SYVN1 TAF1D TAF4 TAF8 TAGLN TANC1 TANC2 TAPBPL TATDN2 TAX1BP1 TBC1D31 TBC1D8 TBX18 TBX19 TBX4 TCF20 TCF7L1 TCN2 TCP11L2 TCTN1 TDRP TEAD1 TENT5A TET2 TFG TGFBI TGIF1 THAP12 THAP9 THBS1 THBS3 THBS4 THRB THY1 TICAM1 TIMP2 TIMP4 TINAGL1 TIPARP TIPE1 TLCD5 TLK2 TLNRD1 TMED10 TMED2 TMED9 TMEM100 TMEM170A TMEM198 TMEM39A TMEM59 TMTC2 TMX2 TNC TNKS TNRC6B TNRC6C TOB1 TOPORS TPPP3 TRABD2B TRAM1 TRIB1 TRIB2 TRIB3 TRIM5 TRMT11 TRPS1 TRRAP TSC1 TSC22D2 TSHZ1 TSHZ3 TTBK2 TTC39C TTLL5 TUBA1C TULP4 TUT4 TVP23B TWIST1 TXNDC5 UACA UBE2H UBE2Z UBE3A UBE3D UBE4B UBFD1 UBL3 UBN2 UBR4 UBR5 UBXN7 UCK2 UCMA UGGT2 UHRF2 UIMC1 ULK1 UQCC6 USO1 USP1 USP2 USP28 USP3 USP32 USP34 USP37 USP42 USP47 USP49 USPL1 VAT1 VCPIP1 VEGFA VIT VKORC1 VMO1 VPS37B WAC WAPL WASF2 WASL WDFY3 WDR26 WDR33 WDR47 WDR48 WDR59 WDR82 WEE1 WIPF2 WNK1 WNK2 WWC2 XIRP1 YAP1 YOD1 YPEL2 YTHDC1 YWHAG YWHAZ YY1 YY1AP1 ZBED6 ZBTB10 ZBTB11 ZBTB16 ZBTB18 ZBTB20 ZBTB21 ZBTB34 ZBTB43 ZBTB5 ZBTB7A ZBTB7C ZC3H11A ZC3H12C ZC3H7A ZC3HAV1 ZCCHC3 ZDHHC1 ZDHHC11B ZDHHC14 ZDHHC23 ZEB1 ZFP36L1 ZFP91 ZFR ZHX2 ZKSCAN2 ZKSCAN8 ZMYM2 ZMYM5 ZNF142 ZNF24 ZNF264 ZNF286A ZNF365 ZNF367 ZNF385B ZNF451 ZNF460 ZNF483 ZNF503 ZNF569 ZNF574 ZNF644 ZNF654 ZNF791 ZNF800 ZNF836 ZNG1E ZRANB1 ZRANB2 ZYX

Column: mmc8.xlsx-TKR_gene_level_module-GENENAME; mmc8.xlsx-TJR_gene_level_module-GENENAME
Genes (1332): AAK1 ABCA2 ABCC8 ABHD14A ABI2 ACBD3 ACO2 ACTC1 ACVR2B ADAM17 ADAMTS1 ADAMTS14 ADAMTS2 ADAMTSL2 ADAMTSL4 ADGRG6 ADGRL2 ADM ADNP ADNP2 ADRA2A AEBP1 AEBP2 AFF4 AFTPH AGA AGO1 AGO2 AGO3 AGT AHCTF1 AHDC1 AIDA AKIRIN2 AKT2 ALDH8A1 ALDOC ALG14 ALG2 ALMS1 ALPK3 AMBRA1 AMFR ANGPTL2 ANGPTL5 ANKHD1 ANKLE2 ANKRD17 ANTXR1 AP1S3 AP3S1 APLP2 APOD APOM ARCN1 ARF4 ARHGAP26 ARHGAP32 ARHGAP5 ARHGEF10L ARHGEF26 ARHGEF3 ARHGEF5 ARID1A ARID3B ARID4B ARID5B ARIH1 ARK2N ARL13B ARL17A ARL5B ARPP19 ASAH1 ASH1L ASPN ASTL ATAD2 ATF7 ATF7IP ATG14 ATN1 ATP13A3 ATP1A1 ATP2A2 ATP2C1 ATP6V0E2 ATP8A1 ATRN ATXN1 ATXN2 ATXN2L AZIN1 B4GALT5 B4GALT6 BAZ1B BAZ2A BCAM BCL2L11 BCL9 BCR BEGAIN BHLHA15 BMPER BOK BRAF BRD1 BRD10 BRD4 BRPF3 BSDC1 BTBD3 C11orf58 C1QL4 C1QTNF2 C1QTNF3 C1QTNF7 C1QTNF8 C2 C2CD2L C2CD3 CA9 CACNA1C CACNB1 CACNB2 CACNB4 CALCA CALR CALU CAMK2D CAMK2N1 CANX CAPN7 CASTOR2 CASZ1 CBFA2T2 CBL CCDC117 CCDC146 CCDC149 CCDC3 CCDC77 CCDC82 CCDC85A CCDC85C CCN1 CCN2 CCN6 CCND2 CCNK CCNT1 CCNT2 CCSAP CCSER2 CCT6A CD109 CD164 CD2AP CD320 CD4 CD81 CD8B CDC42BPA CDC42EP3 CDC42EP4 CDC50B CDC6 CDH13 CDK13 CDK14 CDKN2AIP CDR2 CELF1 CEP170 CEP170B CEP350 CEP57 CERT1 CFAP69 CFH CFI CGGBP1 CGREF1 CHD1 CHD2 CHEK1 CHID1 CHRD CHRDL2 CHST1 CIC CILP CILP2 CISD2 CLDN4 CLDND1 CLEC11A CLEC3A CLEC3B CLINT1 CLIP2 CLK1 CLK4 CLPTM1L CLXN CNKSR3 CNN3 CNNM4 CNOT1 CNOT4 CNST CNTFR COG3 COL11A1 COL13A1 COL15A1 COL16A1 COL1A2 COL21A1 COL27A1 COL2A1 COL3A1 COL5A1 COL5A2 COL8A2 COL9A1 COMP COPB1 COPZ2 COQ10B CORO6 COXFA4L2 CPE CPEB2 CPNE8 CPQ CPSF7 CRACD CRAMP1 CREB3L4 CREBBP CREBRF CREBZF CRIP1 CRISPLD1 CRK CRKL CSDE1 CSNK1A1 CSNK1E CSNK1G1 CST6 CTBP2 CTBS CTCF CTDSP2 CTDSPL2 CTHRC1 CTNNA1 CTSB CTSF CTSK CUL1 CUL3 CXCL14 CYB561 CYB5D2 CYGB CYP4X1 CYS1 CYTH1 DACT1 DACT3 DAD1 DBF4 DBNDD1 DCAF5 DCC DCN DCP1A DCUN1D2 DDIT4L DDX52 DENND5B DENND6B DERL1 DERL2 DERL3 DGKI DHDDS DHX15 DHX40 DIRAS3 DKK1 DLGAP4 DLL1 DLX5 DLX6 DMTF1 DNAJB11 DNAJB9 DNAJC18 DNAJC24 DNAJC3 DOK5 DOLPP1 DPAGT1 DPP7 DR1 DSE DSP DST DTNA DUSP16 DUSP2 DUSP7 DYNC1H1 DYNC1I2 DYRK1A E4F1 ECM1 ECM2 ECPAS ECRG4 EDEM1 EDIL3 EEIG1 EEPD1 EFEMP1 EFEMP2 EFNA5 EGLN3 EIF2AK3 EIF3A ELAPOR2 ELF2 ELL2 ELN ELOVL5 EMC10 EMID1 EML4 EML6 EMP1 ENOX1 ENPP1 ENPP2 EP300 EPB41 EPB41L5 EPC1 EPHB4 EPM2A EPS8 ERO1B ERRFI1 ETFDH ETNK2 ETS2 ETV3 EVL EXOC6B EXOSC1 EXPH5 FABP5 FAIM2 FAM131A FAM135A FAM168B FAM180A FAM180B FAM193A FAM229A FAM3C FAM43A FAM43B FAM53C FAM78B FAP FBLN1 FBLN2 FBLN5 FBXL6 FBXO11 FBXO30 FBXO31 FBXO7 FBXW11 FGFR1 FGFR2 FGFR4 FHIP1A FICD FKBP10 FKBP11 FKBP2 FKBP7 FKBP9 FLT1 FMOD FNBP1 FNBP1L FNIP1 FOSB FOSL2 FOXC1 FOXJ2 FOXJ3 FOXK1 FRZB FXR1 FXYD6 FYTTD1 FZD1 FZD5 FZD7 G3BP2 GAA GAB1 GAB2 GALNT16 GAREM1 GARRE1 GAS6 GATAD2B GBF1 GCK GDF5 GFPT1 GFRA2 GJC1 GLB1 GLCCI1 GLG1 GLT8D2 GLUL GMDS GMPPA GMPPB GMPR GNPTG GOLGB1 GOLPH3L GOLT1B GON7 GOT1 GPATCH8 GPBP1 GPBP1L1 GPC5 GPRC5B GRB10 GRK5 GSE1 GUCY1A1 GUSB GXYLT2 HACL1 HAS2 HBP1 HDAC7 HDAC9 HECA HECTD1 HELB HERPUD1 HEXB HFE HHAT HHIPL1 HHIPL2 HID1 HIP1R HIPK1 HIVEP1 HIVEP2 HIVEP3 HM13 HMBOX1 HMGCLL1 HNRNPLL HOXA3 HOXD3 HOXD4 HS3ST3A1 HSCB HSP90B1 HSPA12A HSPA13 HSPA2 HSPA5 HSPB7 HSPE1 HVCN1 HYOU1 HYPK ID3 ID4 IDUA IER2 IER5L IFI6 IFRD1 IFT122 IFT25 IGF2BP2 IKZF2 IKZF5 IL17D IL6ST ILRUN INO80D INSC INTU IQCJ-SCHIP1 IRF2BP2 IRF8 IRS2 ISG20 ISLR IST1 ITFG1 ITGA11 ITIH5 ITM2B ITPR2 ITPRIP ITSN1 IVNS1ABP JADE1 JMJD8 JMY JPH1 JUNB KALRN KANSL1 KANSL1L KAT6A KAT6B KAT7 KBTBD2 KCNMA1 KCNT2 KDELR2 KDM2A KDM3A KDM3B KDM5B KIAA0232 KIAA0513 KIAA1671 KIAA1958 KIF26A KIF3C KITLG KLC1 KLF11 KLF4 KLF5 KLHL11 KLHL24 KLHL28 KLRD1 KMT2A KMT2B KMT2C KMT2D KPNB1 KSR1 LAMB2 LAMC1 LAMP1 LARP1B LATS1 LATS2 LAYN LCOR LCORL LGI4 LGR6 LIMA1 LIMCH1 LIMS2 LMAN1 LMAN2 LMCD1 LNP1 LNX2 LONP1 LONRF1 LONRF2 LOXL2 LOXL3 LRATD2 LRFN5 LRP6 LRPAP1 LRRN4CL LSM11 LSM14A LTBP1 LTBP2 LTBP3 LTBP4 LUC7L2 LURAP1 LUZP1 LYSMD3 LYST LYVE1 LZTFL1 MAB21L1 MACF1 MAF MALT1 MAMDC2 MAML1 MAN1A2 MAN2A1 MAN2B2 MANF MAP3K1 MAPK12 MARCHF6 MARK2 MAST2 MASTL MATCAP2 MATN3 MATN4 MATR3 MBNL2 MCAM MCFD2 MCL1 MCUR1 MDM4 MED12L MED13 MED13L MEIS2 MELTF MERTK METAP1 MFAP4 MFGE8 MFHAS1 MGAT4A MGP MIA3 MIB1 MIS12 MKNK2 MKRN1 MLEC MLH1 MLLT10 MMP23B MMP24 MNT MORC3 MOV10 MPPED1 MPPED2 MRC2 MRPL44 MSL2 MTDH MTMR3 MTSS2 MTUS1 MXI1 MXRA7 MXRA8 MYC MYCBP2 MYDGF MYL9 MYO9B MYOT NAA16 NAAA NAALADL2 NAGLU NASP NBEAL1 NBPF1 NCAM1 NCKAP1 NCMAP NCOA1 NCOA3 NCOA6 NDE1 NDNF NDRG2 NET1 NF1 NFAM1 NFASC NFAT5 NFATC1 NFATC2 NFE2L2 NFIA NFIB NFIC NFYA NHEJ1 NID1 NID2 NIPBL NLGN2 NMT2 NOG NOTCH1 NPAS2 NPC1 NPHP4 NR3C2 NR6A1 NRGN NSD2 NSD3 NSUN4 NT5C2 NTRK3 NUAK1 NUCB1 NUCB2 NUDT4 NUFIP2 NUMA1 NUMB NUP50 NUP58 NUP98 NXPH3 OAT OBSCN ODF2L OGA OGN OLA1 OLFM1 OLFML2B OMD OS9 OSBP OSTC OTUD3 OTUD7B OVGP1 P2RY11 P3H3 P4HA1 P4HA2 P4HA3 P4HB P4HTM PAK2 PALS1 PAM PAN3 PAPSS2 PAQR3 PBXIP1 PCDHB10 PCDHB14 PCDHB4 PCDHB6 PCGF5 PCK2 PCM1 PCMT1 PCNP PCNX1 PCOLCE PCOLCE2 PDCL PDE3B PDE8A PDGFC PDGFRB PDIA3 PDIA4 PDIA6 PDK4 PDP1 PDXDC1 PEAK1 PERP PEX5 PFKFB3 PGM2L1 PGM3 PHF12 PHF13 PHF21A PHF21B PHF3 PHIP PHLDA1 PHLPP1 PHLPP2 PIERCE1 PIEZO2 PIGK PIGT PIK3R3 PINLYP PIP5K1A PITPNC1 PITX3 PKP4 PLAGL1 PLBD1 PLBD2 PLCE1 PLD3 PLEKHA8 PLEKHB1 PLEKHG4 PLEKHH2 PLK2 PLOD1 PLPP5 PLTP PLXNA4 PNN PNPLA8 PNRC1 POC1B PODNL1 PODXL2 POFUT4 POGLUT3 POGZ POLG POSTN POU2F1 POU4F3 PPIB PPIL4 PPM1A PPM1B PPM1D PPM1J PPM1K PPM1L PPP1R12B PPP1R12C PPP1R3C PPP2R2A PPP3CB PPP3R1 PPP4R3A PPT2 PRAG1 PRCP PRDM10 PREB PRELP PRICKLE2 PRKACA PRKAR1A PRKD1 PRKD3 PROS1 PROX1 PRPF3 PRPF38B PRPF39 PRR29 PRRC2C PSAP PSAT1 PTBP3 PTGFRN PTGIS PTN PTPRD PUM1 PUM2 PURB PXYLP1 PYGL QKI QSOX1 RAB11FIP5 RAB20 RAB21 RAB2B RAB33B RAB3GAP1 RAB8B RABGAP1 RABGAP1L RACGAP1 RAD21 RAET1G RAF1 RAI1 RALGDS RALGPS2 RAP1B RAPGEF3 RARRES1 RARRES2 RASA2 RASD1 RAVER2 RBBP4 RBBP5 RBM14 RBM15 RBM27 RBM33 RBM39 RBM7 RBPMS RBPMS2 RC3H1 RCAN2 RCL1 RCN2 RCOR1 RCOR3 RDH14 REST REV1 RFLNA RFX3 RFX7 RGL1 RGPD5 RGS11 RHBDL3 RHCE RHOB RHOBTB3 RHOJ RHOU RICTOR RIMKLB RLF RMND5A RNF103 RNF111 RNF146 RNF150 RNF168 RNF169 RNF217 RNF24 ROCK1 ROCK2 ROR2 RPN1 RPS6KA1 RSBN1 RSBN1L RSF1 RSRC2 RUFY3 RUNX1T1 RYK S100A4 S100A9 SACS SAFB SAMD4B SAP130 SASH1 SAV1 SBNO1 SCAF4 SCAF8 SCAPER SCARA3 SCARF2 SCHIP1 SCN3B SCPEP1 SCUBE1 SDC1 SDCBP SDF2L1 SEC11C SEC13 SEC24A SEC24B SEC24D SEC31A SEC61A1 SEC61B SEC61G SEC62 SEC63 SEL1L SELENBP1 SELENOK SELENOS SELL SERINC1 SERP1 SERPINA5 SESN1 SESTD1 SETBP1 SETD1B SETD2 SETD5 SF3A1 SF3B1 SF3B5 SFMBT1 SGCD SGK3 SGSM3 SH3RF2 SHC1 SHISA2 SHISA3 SHOC2 SIAE SIAH1 SIK2 SIM2 SIN3A SIRAL2 SIX2 SIX4 SLC20A1 SLC22A5 SLC25A36 SLC25A42 SLC2A1 SLC2A3 SLC2A5 SLC33A1 SLC35B1 SLC38A2 SLC38A3 SLC40A1 SLC45A1 SLC50A1 SLC66A3 SLC6A9 SLC9B2 SLCO5A1 SMAD3 SMARCC1 SMC4 SMCR8 SMG1 SMG7 SMN1 SMOC1 SMOC2 SMURF1 SNAI1 SNAPC5 SNED1 SNTB2 SNX21 SNX22 SNX27 SOBP SOCS2 SON SORL1 SOS1 SOX4 SOX6 SOX7 SOX9 SP1 SP4 SPAG9 SPARC SPCS2 SPEN SPIN1 SPOCK3 SPOPL SPPL2B SPSB1 SPTBN1 SPTBN4 SPTLC2 SRCAP SRCIN1 SRGAP2B SRP19 SRP68 SRPK2 SRPRA SRPRB SRRM1 SRSF11 SRSF4 SSC5D SSR2 SSR3 ST6GAL1 ST7L STAB1 STEAP4 STK17A STK3 STK32A STK32B STK35 STOX2 STRN STRN3 STT3A STT3B STX1A SUMF1 SUMO4 SUN2 SURF4 SUSD2 SWAP70 SYBU SYDE2 SYNE1 SYNE2 SYNE3 SYNGAP1 SYNPO SYT13 SYT16 SYVN1 TAF1D TAF4 TAF8 TAGLN TANC1 TANC2 TAPBPL TATDN2 TAX1BP1 TBC1D31 TBC1D8 TBX18 TBX19 TBX4 TCF20 TCF7L1 TCN2 TCP11L2 TCTN1 TDRP TEAD1 TENT5A TET2 TFG TGFBI TGIF1 THAP12 THAP9 THBS1 THBS3 THBS4 THRB THY1 TICAM1 TIMP2 TIMP4 TINAGL1 TIPARP TIPE1 TLCD5 TLK2 TLNRD1 TMED10 TMED2 TMED9 TMEM100 TMEM170A TMEM198 TMEM39A TMEM59 TMTC2 TMX2 TNC TNKS TNRC6B TNRC6C TOB1 TOPORS TPPP3 TRABD2B TRAM1 TRIB1 TRIB2 TRIB3 TRIM5 TRMT11 TRPS1 TRRAP TSC1 TSC22D2 TSHZ1 TSHZ3 TTBK2 TTC39C TTLL5 TUBA1C TULP4 TUT4 TVP23B TWIST1 TXNDC5 UACA UBE2H UBE2Z UBE3A UBE3D UBE4B UBFD1 UBL3 UBN2 UBR4 UBR5 UBXN7 UCK2 UCMA UGGT2 UHRF2 UIMC1 ULK1 UQCC6 USO1 USP1 USP2 USP28 USP3 USP32 USP34 USP37 USP42 USP47 USP49 USPL1 VAT1 VCPIP1 VEGFA VIT VKORC1 VMO1 VPS37B WAC WAPL WASF2 WASL WDFY3 WDR26 WDR33 WDR47 WDR48 WDR59 WDR82 WEE1 WIPF2 WNK1 WNK2 WWC2 XIRP1 YAP1 YOD1 YPEL2 YTHDC1 YWHAG YWHAZ YY1 YY1AP1 ZBED6 ZBTB10 ZBTB11 ZBTB16 ZBTB18 ZBTB20 ZBTB21 ZBTB34 ZBTB43 ZBTB5 ZBTB7A ZBTB7C ZC3H11A ZC3H12C ZC3H7A ZC3HAV1 ZCCHC3 ZDHHC1 ZDHHC11B ZDHHC14 ZDHHC23 ZEB1 ZFP36L1 ZFP91 ZFR ZHX2 ZKSCAN2 ZKSCAN8 ZMYM2 ZMYM5 ZNF142 ZNF24 ZNF264 ZNF286A ZNF365 ZNF367 ZNF385B ZNF451 ZNF460 ZNF483 ZNF503 ZNF569 ZNF574 ZNF644 ZNF654 ZNF791 ZNF800 ZNF836 ZNG1E ZRANB1 ZRANB2 ZYX
